Gene lists read by software from the paper's tables and supplementary files (Rummagene). Names were converted to human gene symbols, whatever the organism studied; row order is not kept.

Genes (13): COL11A1, FBN1, LTBP2, BMP4, ADAMTS10, LOXL1, COL2A1, ADAMTS17, FGFR2, COL15A1, COL18A1, COL8A2, COL8A1
Column: v1.xml-Table_1-Gene_Name

Paper: PMC4379427
